Gene lists read by software from the paper's tables and supplementary files (Rummagene). Names were converted to human gene symbols, whatever the organism studied; row order is not kept.

Genes (9): ITGA5, ZEB1, VIM, ITGB1, SNAI1, GAPDH, COL1A1, LAMA5, CDH1
Column: 210_2024_Article_3062.nxml-Table_1-Gene_name

Paper: PMC11422429
